Source: Rummagene, which extracts columns of genes from supplementary tables. Genes are given as human symbols even where the study used another organism, and not in the table's order.

Genes (8): AKT1 EGFR IGF1R IKBKB MAP2K1 MAPK3 PIK3CA SRC
Column: fphar-14-1049953.nxml--Target
Caption: 10 targets, including AKT1, MAPK3, PIK3CA, EGFR, MAP2K1, SRC, IGF1R, IKBKB, MET, and MAPK14 (**Table 1**)  The top ten active ingredients, targets, and pathways that affect the entire network with high median values of betweenness centrality and closeness centralityAKT1MAPK3PIK3CAEGFRMAP2K1SRCIGF1RIKBKBhsa01521, hsa04010, hsa05166

Genes (59): ABCB1 ABCC1 ABCG2 AKT1 ALDH2 AR ARG1 AURKA BCL2 BCL2L1 CDC25A CDK1 CDK2 CDK4 CXCR1 CXCR4 CYP1A1 CYP1A2 DNMT1 EGFR ERBB2 ESR1 F2 FGFR1 HIF1A HNF4A IGF1R IKBKB IL2 JAK1 KDR KIT MAP2K1 MAPK14 MAPK3 MCL1 MET MMP2 MMP7 MMP9 MTOR NOS2 PARP1 PIK3CA PIK3CG PIM2 PLAU PPARA PPARG PTGS2 PTK2 RXRA SIRT1 SRC STAT1 TERT TNF VEGFA XIAP
Column: DataSheet1.docx-1-Gene
Caption: Click here for additional data file

Paper: PMC9936097
